Source: Rummagene, which extracts columns of genes from supplementary tables. Genes are given as human symbols even where the study used another organism, and not in the table's order.

Genes (27): ADGRB3, ANKS1B, ASTN2, CDH13, CLSTN2, CNTN4, CNTN5, CNTN6, CNTNAP2, CSMD1, CSMD2, CTNNA2, CTNNA3, CTNND2, DAB1, DSCAM, ITGB8, LINGO2, LRP1B, NRG1, NRXN1, PTPRD, PTPRM, ROR1, SEMA3C, SGCZ, TRIO
Column: v1.xml-Table_2-Gene

Paper: PMC4898946
